Paper: PMC4108225
Source: Rummagene, which extracts columns of genes from supplementary tables. Genes are given as human symbols even where the study used another organism, and not in the table's order.

Column: 1559-0275-11-27-S1.docx-0-Upregulated_Proteins
Caption: of the three technical replicates representative of each PsA and EOA pool. Of these, **1**  Additional file 1: Table S1Differentially expressed proteins between early OA and PsA groups identified by LC-MS/MS. Table S2. Summary of Ingenuity Pathway Analysis (IPA)-generated functional pathways and diseases related to downregulated proteins identified from PsA SF. Table S3. Tissue expression of the top 20 elevated proteins identified from PsA SF, through LC-MS/MS. Table S4. Fold change (FC) of candidate mediators in Set I and II*. Figure S1. Cellular localization of the 44 upregulated proteins based on GO annotation. The numbers depicted in the chart represent the number of proteins with the specified cellular localization  Click here for file
Genes (37): FGG, FGB, ITIH4, CD5L, ACTBL2, ITIH3, MMP3, CTSG, DEFA1, CLEC3B, PFN1, BASP1, JCHAIN, ACTA1, MPO, APCS, SAA1, APC2, FGA, APOB, LCP1, A2M, C4B, ORM1, H2AX, ACTB, LGALS3BP, CRP, APOC1, APOBR, MMP1, C1QB, C1R, CP, SERPINB1, S100A9, PZP

Column: 1559-0275-11-27-S1.docx-0-Downregulated_Proteins
Genes (46): AZGP1, C2, GSN, ITIH2, IGK, APOA4, HAPLN1, SERPINF1, SELENOP, HBA1, FN1, CRTAC1, KRT9, SERPINF2, F2, SELP, F12, SERPINA4, F13A1, SERPINA5, IGH, HPX, COMP, PCOLCE, LUM, IGL, KRT1, ECM1, KRT14, ACAN, CLU, THBS4, PLG, FETUB, AFM, SLC7A4, MMP2, IGFALS, SERPINA1, AMBP, EFEMP1, APOA1, FGFBP2, BTD, AGT, GC

Column: 1559-0275-11-27-S1.docx-2-Unnamed_0
Genes (18): APOC1, LGALS3BP, DEFA1, PFN1, SERPINB1, CTSG, SAA1, MMP1, BASP1, H2AX, MMP3, MPO, S100A9, CRP, CD5L, APCS, ORM1, LCP1

Column: 1559-0275-11-27-S1.docx-3-Unnamed_0
Genes (15): CD5L, BASP1, LGALS3BP, SERPINB1, LCP1, MPO, MMP1, S100A9, PFN1, CTSG, H2AX, MMP3, ORM1, DEFA1, CRP

Column: 1559-0275-11-27.nxml--Gene_name
Caption: contact with this biological fluid [14]. Since inflammation-driven cell death naturally occurs during PsA [**2**]  Fold change (FC) of seventeen elevated and two housekeeping proteins in PsA SF and the corresponding peptidesORM1CTSGPFN1H4H2AFXBASP1MMP1SERPINB1MPOPLS2M2BPC4BPCRPS100A9MMP3DEFA1CD5LLRG1CFI
Genes (17): CRP, MMP1, LGALS3BP, MPO, LRG1, PFN1, ORM1, S100A9, SERPINB1, CFI, LCP1, MMP3, BASP1, H2AX, CD5L, DEFA1, CTSG
